Paper: PMC11256987
Gene lists read by software from the paper's tables and supplementary files (Rummagene). Names were converted to human gene symbols, whatever the organism studied; row order is not kept.

Column: JCMM-28-e18441-s002.xlsx-Upregulated_genes-LZTS1
Genes (1395): A2M A4GALT AASS ABCA1 ABCA3 ABCA6 ABCA8 ABCA9 ABCC9 ABI3BP ACAN ACKR1 ACSS3 ACTA2 ACTC1 ACTG2 ADA2 ADAM12 ADAM19 ADAM23 ADAM33 ADAMTS1 ADAMTS10 ADAMTS12 ADAMTS14 ADAMTS16 ADAMTS18 ADAMTS2 ADAMTS3 ADAMTS4 ADAMTS5 ADAMTS6 ADAMTS7 ADAMTS9 ADAMTSL1 ADAMTSL2 ADAMTSL3 ADARB1 ADCY2 ADCY5 ADCYAP1 ADD2 ADGRA2 ADGRD1 ADGRE2 ADGRF5 ADGRL2 ADGRL4 ADORA1 AEBP1 AFAP1L1 AFF3 AGTR1 AHNAK AHNAK2 AJAP1 AKAP12 AKAP6 AKT3 ALDH1A3 ALDH1L2 ALPK2 ALPL AMOTL1 AMPH AMZ1 ANGPT1 ANGPT2 ANGPTL1 ANGPTL2 ANK2 ANKRD33B ANKRD35 ANKRD6 ANKRD65 ANOS1 ANTXR1 AOC3 AOX1 AP3B2 APBB1 APCDD1L APLNR APLP1 APOD APOE APOLD1 AQP9 AR ARHGAP20 ARHGAP23 ARHGAP24 ARHGAP29 ARHGAP30 ARHGAP31 ARHGAP6 ARHGEF15 ARHGEF17 ARHGEF25 ARHGEF6 ARL10 ARL4C ARL9 ARMCX1 ARMCX2 ARMH4 ARNT2 ARSI ASPN ATP10A ATP1A2 ATP1B2 ATP2B4 ATP8A2 ATP8B2 ATRNL1 AVPR1A AVPR2 AXL B3GALNT1 B4GALNT1 BACH2 BAHCC1 BASP1 BCAT1 BCHE BCL6B BEND6 BEX4 BGN BHLHE22 BHMT2 BICC1 BMERB1 BMP3 BMPR1B BNC2 BOC BTK C14orf132 C1QTNF7 C1R C1S C1orf162 C22orf23 C3 C3AR1 C3orf80 C4A C4B C5AR1 C5orf46 C7 CACHD1 CACNA1E CACNA1H CACNA2D1 CADM1 CADM3 CALB2 CALCRL CALD1 CALHM5 CAMK1G CAND2 CAP2 CAPN6 CASQ2 CAV1 CAVIN1 CAVIN2 CBX6 CCBE1 CCDC102B CCDC136 CCDC184 CCDC8 CCDC80 CCDC88A CCL18 CCL19 CCL2 CCL21 CCL8 CCN1 CCN2 CCN4 CCN5 CCR1 CCR5 CCR8 CD109 CD163 CD180 CD22 CD226 CD248 CD300E CD300LB CD34 CD36 CD4 CD84 CD86 CD93 CDH11 CDH13 CDH2 CDH5 CDH6 CDK14 CDKL5 CDKN2B CDO1 CEP170 CEP85L CERCAM CES1 CFH CGNL1 CHIT1 CHL1 CHN1 CHRD CHRDL1 CHRDL2 CHRNA3 CHST1 CHST10 CHST11 CHST15 CHST3 CHSY3 CILP CILP2 CLDN11 CLEC14A CLEC1A CLEC2B CLEC4E CLEC5A CLEC7A CLIC2 CLIC4 CLIC6 CLIP3 CLIP4 CLMP CLSTN2 CLU CMKLR1 CMKLR2 CMTM3 CMYA5 CNN1 CNR1 CNTLN CNTN1 CNTN4 CNTNAP1 COL10A1 COL11A1 COL12A1 COL13A1 COL14A1 COL15A1 COL16A1 COL18A1 COL1A1 COL1A2 COL21A1 COL22A1 COL24A1 COL3A1 COL4A1 COL4A2 COL4A4 COL5A1 COL5A2 COL5A3 COL6A1 COL6A2 COL6A3 COL7A1 COL8A1 COL8A2 COLEC12 COMP COPZ2 CORIN CORO2B CP CPED1 CPQ CPT1C CPXM1 CPXM2 CR1 CREB5 CRISPLD1 CRISPLD2 CRMP1 CRTAC1 CRYAB CSDC2 CSF1 CSF1R CSF2RB CSGALNACT2 CSMD2 CSPG4 CSRNP3 CST4 CTHRC1 CTSG CTSK CXCL12 CYBB CYBRD1 CYP1B1 CYP27C1 CYP7B1 CYRIA CYS1 CYYR1 DAAM2 DACT1 DACT3 DCHS1 DCHS2 DCLK1 DCLK2 DCLK3 DCN DCSTAMP DDR2 DENND5A DEPP1 DES DGKI DHFR DHH DIO2 DIP2C DIPK2B DIRAS1 DKK2 DKK3 DLC1 DLG2 DLX5 DMD DNAAF9 DNAJB5 DNAJC5B DOC2B DOCK10 DOCK2 DOCK4 DOK5 DOK6 DPT DPY19L2 DPYD DPYSL3 DPYSL4 DRC11 DSE DSEL DST DTNA DYNC1I1 DYNC2H1 DYNLT5 DYSF DZIP1 DZIP1L EBF1 EBF2 EBF3 EBF4 ECM2 EDARADD EDIL3 EDNRA EFEMP1 EFEMP2 EFHD1 EFNB3 EFS EGFLAM EGR2 EGR3 EHD2 EHD3 EIF3CL ELAVL4 ELFN2 ELN ELOVL2 ELOVL4 EMCN EMILIN1 EML1 ENOX1 ENPEP ENPP2 EPB41L3 EPHA3 EPHB6 EPYC ERG ERMN ESM1 ESR1 ETS1 ETV1 EVC EVC2 EYA4 F13A1 F2R F2RL3 F5 FABP4 FAM107A FAM110B FAM124A FAM124B FAM13C FAM171B FAM180A FAM184A FAM20A FAM20C FAP FAT3 FAT4 FAXC FBLN1 FBLN2 FBLN5 FBLN7 FBN1 FBN2 FBXL7 FBXO17 FBXO27 FCGR1A FCGR2A FCGR2B FCGR2C FCGR3A FCN1 FERMT2 FGD5 FGF1 FGF10 FGF12 FGF2 FGF7 FGFR1 FGR FHL1 FHL5 FIBIN FIGN FILIP1 FILIP1L FLI1 FLNA FLNC FLRT2 FLT1 FLT4 FMO2 FMO3 FN1 FNDC1 FOLH1 FOSB FOXC2 FOXO3B FOXP2 FOXS1 FPR3 FRMD6 FRY FST FSTL1 FXYD6 FYB1 FZD4 GABRB3 GALNT15 GALNT16 GALNT17 GAP43 GAPT GAS1 GAS7 GASK1A GASK1B GBP5 GDF6 GDF7 GEM GFPT2 GGT5 GGTA1 GHR GIMAP4 GIMAP6 GIMAP7 GIMAP8 GIPC3 GJA1 GJA4 GJA5 GJC1 GLI1 GLI2 GLI3 GLIS2 GLIS3 GLRB GLT8D2 GNAO1 GNB4 GNG2 GPC6 GPIHBP1 GPM6A GPNMB GPR141 GPR161 GPR176 GPR4 GPR68 GPR84 GPRASP1 GPRC5B GPSM1 GPX8 GRAP GREB1 GREM1 GREM2 GRID1 GRIK2 GRIK5 GRP GSDME GSTM5 GUCY1A1 GUCY1A2 GUCY1B1 GULP1 GXYLT2 H3-3A HACD4 HAND2 HAS1 HCLS1 HDAC9 HDGFL3 HECTD2 HECW1 HECW2 HEG1 HEY2 HEYL HGF HHIP HHIPL1 HIP1 HIVEP2 HK3 HLA-DOA HLA-DQA1 HLA-DQA2 HMCN1 HOPX HOXC4 HOXC6 HRH2 HS3ST2 HS3ST3A1 HSD11B1 HSD17B6 HSPA12B HSPB7 HSPB8 HSPG2 HTR2A HTR2B HTRA1 HTRA3 HTRA4 HYCC1 IBSP ICOSLG IFI44L IGF1 IGFBP3 IGFBP5 IGLON5 IGSF10 IL10RA IL1R1 INHBA INHBB INSYN1 IQSEC3 IRAG1 ISLR ISLR2 ISM1 ITGA1 ITGA10 ITGA11 ITGA4 ITGA5 ITGA7 ITGAM ITGAX ITGB2 ITGB3 ITGBL1 ITIH5 ITPR1 JAKMIP2 JAM2 JAM3 JAZF1 JCAD JHY JPH2 JPH4 KANK2 KANK4 KATNAL1 KCNA2 KCNB1 KCND2 KCND3 KCNE4 KCNJ15 KCNJ5 KCNJ8 KCNK3 KCNMA1 KCNMB1 KCNN3 KCNQ3 KCNT2 KCTD12 KDR KIAA1549L KIAA1755 KIF17 KIF1A KIF26A KIF26B KIF3C KIF5A KIF5C KIRREL1 KL KLF9 KLHL4 KLHL5 KLHL6 KLRD1 KMT2D KRABD3 L1CAM LAIR1 LAMA2 LAMA4 LAMB2 LAMC1 LAMP5 LAYN LBH LCA5 LCP2 LDB2 LDB3 LDOC1 LGI2 LHFPL6 LIFR LILRA6 LILRB1 LILRB2 LILRB3 LILRB4 LIMCH1 LIMS2 LMCD1 LMO3 LMOD1 LOC102724971 LONRF2 LOX LOXL2 LOXL4 LPL LRCH2 LRFN5 LRP12 LRRC15 LRRC32 LRRC37A LRRC55 LRRC8C LRRK2 LRRN2 LSAMP LSP1 LTBP1 LTBP2 LUM LY96 LYNX1 LYVE1 MAB21L2 MACF1 MAF MAFB MAGEE1 MAGEL2 MAMDC2 MAMLD1 MAN1C1 MAOB MAP1A MAP1B MAP2 MAP6 MAP7D3 MAP9 MAPT MARCO MASP1 MATN3 MCAM MCC MCTP1 MDFIC MDGA1 MEDAG MEF2C MEIS1 MEIS2 MEIS3 MEOX1 MEOX2 MEX3B MFAP2 MFAP4 MFAP5 MFGE8 MGP MICU3 MID2 MINDY2 MITF MLLT11 MMP11 MMP13 MMP14 MMP16 MMP19 MMP2 MMP9 MMRN1 MMRN2 MN1 MNDA MOV10L1 MOXD1 MPDZ MPEG1 MPP2 MPPED2 MRAS MRC1 MRC2 MRGPRF MRO MS4A14 MS4A2 MS4A4A MS4A7 MSC MSN MSR1 MSRB3 MXRA5 MXRA7 MXRA8 MYCT1 MYH10 MYH11 MYH3 MYL9 MYLK MYO5A MYOCD MYOM1 MYOZ3 NACAD NAIP NALCN NALF1 NAP1L2 NAP1L3 NAV1 NAV3 NBEA NBPF10 NBPF14 NBPF26 NCAM1 NCAM2 NCF2 NCKAP1L NDN NECAB1 NEFH NEFL NEGR1 NES NEXN NFATC1 NGF NGFR NHSL2 NIBAN1 NID1 NID2 NKAIN4 NKX3-2 NLGN2 NLGN4X NLRP1 NMUR1 NNMT NOS1 NOTCH3 NOTCH4 NOVA1 NOVA2 NOX4 NPR1 NPR3 NPTX1 NPTXR NR3C1 NR4A3 NRK NRP1 NRP2 NRXN2 NRXN3 NTM NTN1 NTNG2 NTRK3 NUAK1 NUDT11 NXN NXPH3 OBSL1 OGN OLFM1 OLFM2 OLFML1 OLFML2A OLFML2B OLFML3 OLR1 OMD OPCML OR51E2 OSBPL6 OSMR OSR1 P2RX7 P4HA3 PABPC4L PABPC5 PAK3 PALLD PALM PALM2AKAP2 PALMD PAPPA PAPPA2 PCDH12 PCDH17 PCDH7 PCDH9 PCDHB12 PCDHB16 PCDHB2 PCDHB3 PCDHB4 PCDHB5 PCDHB7 PCDHGA12 PCDHGA2 PCDHGA4 PCDHGA5 PCDHGA9 PCDHGB4 PCDHGB5 PCDHGB7 PCDHGC3 PCOLCE PCOLCE2 PDCD1LG2 PDE10A PDE1A PDE1B PDE2A PDE3A PDE7B PDGFB PDGFC PDGFRA PDGFRB PDGFRL PDLIM3 PDPK1 PDPN PDZD2 PDZD4 PDZRN3 PDZRN4 PECAM1 PEG3 PGM5 PGR PHLDB2 PHYHIP PI15 PI16 PIANP PIEZO2 PIK3R5 PKD2 PKNOX2 PLA1A PLA2G5 PLA2G7 PLAAT5 PLCL1 PLEK PLEKHH2 PLIN4 PLN PLP1 PLPP4 PLPPR4 PLXDC1 PLXDC2 PLXNA4 PLXNC1 PLXND1 PNMA8A PNMA8B PODN POPDC1 POPDC2 POSTN POU2F2 PPEF1 PPFIA2 PPP1R12B PPP1R18 PPP1R1A PPP1R3C PPP2R2B PRAM1 PRDM6 PRELP PREX2 PRG4 PRICKLE1 PRICKLE2 PRIMA1 PRKAA2 PRKD1 PRKG1 PRND PRPH2 PRR16 PRR29 PRRX1 PRSS35 PRTG PRX PSD PTGER3 PTGFR PTGIR PTGIS PTH1R PTHLH PTN PTPN14 PTPN5 PTPRC PTPRM PTPRN PTPRU PXDN PXDNL PYGM PYGO1 QKI RAB31 RAB3B RAB3C RAB3IL1 RAB7B RAI14 RARB RASA4B RASGRF2 RASGRP3 RASL12 RASSF2 RASSF8 RASSF9 RBM20 RBMS1 RBMS3 RBP7 RBPMS2 RCAN2 RDX RECK REEP2 RELN RERG RFLNB RFTN1 RGL1 RGMA RGN RGPD8 RGS1 RGS16 RGS4 RGS5 RGS7BP RHOJ RIMBP2 RIMKLB RNASE2 RNF150 RNF152 RNF180 RNF217 ROBO1 ROBO4 ROR1 ROR2 RORA RPL39 RSPO3 RTL5 RTL8B RTN1 RUNX1T1 RUNX2 RUSC2 RXFP1 RYR2 S1PR1 S1PR3 SALL2 SAMD11 SAMD3 SAMD4A SAMSN1 SBK1 SCARA3 SCG2 SCN2A SCN3B SCN4B SCN7A SCN9A SCRN1 SCUBE2 SCUBE3 SDC2 SDK1 SELE SELP SEMA3A SEMA3D SEMA3G SEMA5B SEMA6B SEMA7A SERPINE1 SERPINF1 SERPING1 SERTAD4 SETBP1 SFMBT2 SFRP1 SFRP2 SFRP4 SGCA SGCD SGCE SGIP1 SH2D3C SHANK1 SHANK3 SHC4 SHE SHISA3 SHISA6 SHISAL1 SHOX2 SIGLEC1 SIGLEC6 SIGLEC7 SIGLEC9 SIRPA SIRPB1 SIRPB2 SIX1 SIX2 SIX4 SLA SLAMF8 SLC11A1 SLC16A2 SLC16A7 SLC1A3 SLC22A17 SLC24A2 SLC24A3 SLC2A3 SLC37A2 SLC45A1 SLC4A3 SLC6A1 SLC6A17 SLC7A2 SLC8A1 SLC9A9 SLFN11 SLFN12 SLFN5 SLIT2 SLIT3 SMARCA1 SMIM10 SMOC2 SNAI2 SNAP25 SNED1 SORBS1 SORCS1 SORCS2 SOX11 SOX5 SOX7 SPARC SPARCL1 SPART SPEG SPHK1 SPOCK1 SPON1 SPP1 SPRED3 SPTB SRGAP2B SRGAP2C SRPX SRRM3 SSC5D SSPN ST3GAL1 ST3GAL6 ST6GAL2 ST6GALNAC5 ST8SIA1 ST8SIA4 STAB1 STAC STARD8 STARD9 STC1 STEAP4 STK32B STK33 STMN2 STON1 STOX2 STUM SUCNR1 SULF1 SUSD2 SUSD4 SUSD5 SV2A SV2B SVEP1 SYDE1 SYNC SYNDIG1 SYNE1 SYNE3 SYNM SYNPO2 SYPL2 SYT11 TAFA1 TAFA5 TAGLN TAL1 TANC2 TASL TBX18 TCEAL3 TCEAL7 TCF4 TECTA TEK TENM2 TENM3 TENM4 TFEC TGFB2 TGFB3 THBD THBS1 THBS2 THBS4 THSD7A THY1 TIAM1 TIE1 TIMP2 TIMP3 TIPE3 TLL1 TLR6 TLR7 TLR8 TM6SF1 TMCC2 TMEM100 TMEM108 TMEM119 TMEM130 TMEM169 TMEM200B TMEM233 TMEM255A TMEM35A TMEM45A TMEM47 TMEM52B TMEM59L TMOD1 TMOD2 TMTC1 TNC TNFAIP6 TNFRSF19 TNFRSF8 TNFSF13B TNFSF4 TNFSF8 TNN TNS1 TNXB TPBGL TPM2 TPST1 TRABD2B TREM1 TREM2 TRIM6 TRIM61 TRIM9 TRO TRPC1 TRPC4 TRPC6 TRPS1 TRPV4 TSHZ2 TSHZ3 TSPAN18 TSPAN2 TSPYL5 TTC28 TTLL7 TTYH2 TUB TUBB2B TUBB6 TUSC3 TWIST1 TWIST2 TXLNB UBE2E2 UBE2QL1 UCHL1 UNC13A UNC5A UNC5B UNC5C USP51 UST UTRN VASH1 VASN VCAM1 VCAN VEGFC VGLL3 VIM VSIG4 VSTM4 VWF WASF3 WDFY4 WIPF1 WIPF3 WNK3 WNT2 WNT9A WWC2 WWTR1 XIRP1 YPEL4 ZBTB16 ZBTB47 ZCCHC24 ZDBF2 ZDHHC15 ZEB1 ZEB2 ZFHX4 ZFP28 ZFP92 ZFPM2 ZIK1 ZMAT1 ZNF135 ZNF154 ZNF208 ZNF229 ZNF304 ZNF331 ZNF334 ZNF354C ZNF366 ZNF385D ZNF415 ZNF418 ZNF469 ZNF471 ZNF512B ZNF518B ZNF521 ZNF532 ZNF568 ZNF569 ZNF578 ZNF618 ZNF626 ZNF667 ZNF677 ZNF727 ZNF793 ZNF829 ZNF835 ZNF853 ZSCAN18

Column: JCMM-28-e18441-s002.xlsx-Downregulated_genes-UQCR11
Genes (541): ABCA12 ABCB6 ABCG5 ABCG8 ABHD16A ACY1 ADAT3 ADGRF1 ADGRG7 ADH1C ADH6 ADTRP AKR1B10 AKR1C4 AKR7A3 ALDH1L1 ALDH3B2 ALDOA ALDOB ALKBH7 ALPG ALPI AMACR AMBP AMH AMN ANAPC11 ANAPC15 ANKRD39 ANTKMT APOBEC1 AQP8 ARHGDIG ARL2BP ARL6IP4 ARPC1B ASCL2 ASL ASPG ATF7-NPFF ATOH1 ATP5F1D ATP5ME ATP5MF ATP5MG ATP5PO ATP6V0B AXDND1 B3GALT1 B3GNT6 B4GALNT2 BAD BARX2 BCKDHA BCL7C BEST2 BLOC1S1 BMP5 BOLA2B BTNL3 C11orf86 C12orf57 C15orf61 C1QBP C1QTNF12 C1orf53 C2CD4B C2CD4D C3orf85 C4BPA C4BPB C8orf76 C8orf82 CA1 CA4 CA7 CALHM6 CAPN12 CASP5 CBLIF CCDC60 CCDC85B CCL15 CCL20 CCL28 CCN6 CCNP CDC42EP5 CDH16 CDK11A CDK5RAP3 CEACAM7 CEACAM8 CEBPD CFAP119 CFAP410 CFB CHCHD10 CHGA CHKB CHP2 CHST4 CHST5 CHTF8 CKB CLCA1 CLCA4 CLDN3 CLN3 CNPY2 COL9A2 COMTD1 COPE COQ8A COX20 COX5B COX6A1 COX8A COXFA4L3 CPT1B CRLS1 CSKMT CSNK2B CTSE CTU1 CWH43 CXCL1 CXCL14 CXCL2 CXCL3 CYBA CYC1 CYP2C18 CYP2C9 CYP2D7 DAPL1 DBNDD2 DCTPP1 DEFA5 DEFA6 DEGS2 DHRS13 DHRS9 DMBT1 DMRTA2 DNASE1L2 DNASE1L3 DPM3 DQX1 DUOX2 DUOXA1 DUOXA2 DUSP23 DYNLRB1 DYNLT2B EEF1AKMT4 EGLN1 EIF1AY EIF2S3B EIF4EBP3 EIF6 ELL3 EMC6 ENDOG ENHO ETFB ETHE1 EVX1 EXOSC4 F12 FABP2 FABP6 FADD FAM229A FAM3D FAM89B FANCG FBXL15 FCGBP FEM1A FEZF1 FGB FKBP2 FMC1 FOLR1 FOXJ1 FTH1 FXYD3 FXYD4 GABARAP GABRA4 GAL3ST1 GALNT8 GALNTL6 GCG GCHFR GDPD2 GEMIN7 GET4 GJB5 GLS2 GLYATL1 GNG10 GNG5 GP2 GPA33 GPR15 GPR15LG GPR25 GPS2 GPT GUCA2A GUCA2B H1-10 H2AC25 H3-5 HAGHL HBA1 HCST HDAC10 HDHD2 HEPACAM2 HES4 HES5 HINT2 HLA-G HMGCS2 HNRNPA1L3 HOXA4 HOXB6 HSD17B1 HSD17B2 HSD3B1 HSPE1 ID1 IFITM1 IFNAR2 IGFALS IL10RB IL17A INO80B INSC IPO4 ITLN1 IZUMO2 IZUMO4 JCHAIN JMJD4 JTB KCTD14 KDM5D KLHL35 KLK11 KLK12 KLK8 KNG1 KRTAP4-1 LAMTOR5 LCN15 LCN2 LDHB LEFTY1 LEMD1 LHFPL7 LIN37 LMNTD2 LOC102724023 LRRC26 LSM7 LY6G6D LY6G6F-LY6G6D LYPD8 MACROD1 MAZ MB MCRIP2 MESP1 METTL26 MGAT2 MICOS10 MINDY4 MOGAT2 MPG MPST MRAP2 MRPL12 MRPL2 MRPL38 MRPL41 MRPL46 MRPS24 MRPS28 MS4A12 MT-ATP8 MT-ND1 MT-ND4L MT1X MTFP1 MTG1 MTHFS MUC1 MUC17 MUC2 MUC4 MUC5AC MUC6 MYL11 MYL12BP2 MYPN MZT2B NAA10 NACA2 NAPRT NAT2 NCBP2AS2 NDST2 NDUFA11 NDUFA13 NDUFA2 NDUFA9 NDUFAF8 NDUFB8 NDUFC2 NDUFS7 NEDD8 NEU4 NEURL1 NHERF4 NICOL1 NME1 NME2 NOP2 NOS2 NPEPL1 NPIPB11 NPIPB12 NPIPB13 NPIPB4 NPIPB5 NPSR1 NPW NR1H4 NR2F6 NT5C NTS NUDT3 NUDT8 NXF3 NXPE4 OLFM4 ORMDL2 OTC OXLD1 PABPC3 PABPN1 PAOX PARL PCBP1 PCSK1N PDF PDXP PDZK1IP1 PEMT PET100 PET117 PF4 PGP PHGR1 PI3 PIGR PITX1 PLA2G10 PLA2G2F PLAC8 PMF1 POLR2I POU2AF2 PPP1R16A PPP1R35 PRAC1 PRAC2 PRAP1 PRC1 PRELID1 PRR7 PRSS21 PRSS3 PSMA1 PSMA6 PSMD9 PTGDR2 PTGDS PTGER1 PTOV1 PTPMT1 PTRHD1 PXMP2 PYCARD PYY RAB24 RAB26 RAB5IF RABAC1 RANGRF RBM8A RBP2 REG1A REG1B REG3A REG4 REP15 RETNLB REX1BD RHBDL1 RHOF RNASEK RNASET2 RNF183 RNF186 ROMO1 RPL10L RPL13 RPL17 RPL18A RPL26 RPP21 RPS10 RPS14 RPS15 RPS17 RPS23 RPS3A RPS4Y1 RPS5 S100A13 S100P SAA2 SAPCD1 SARS2 SCAND1 SCGB2A1 SCO2 SCX SDHA SDR16C5 SELENBP1 SELENOH SEMG1 SERF2 SGSM3 SH2D6 SHD SI SIVA1 SLC13A2 SLC25A10 SLC25A5 SLC26A3 SLC28A2 SLC30A10 SLC31A2 SLC35D2 SLC39A3 SLC5A2 SLC67A1 SLC6A19 SLC9A3 SLCO1B3 SMIM22 SMIM32 SMIM33 SNORC SNRPN SOCS1 SP5 SPDEF SPINK1 SPINK4 SPMIP6 SPSB3 SRXN1 SSTR5 STARD5 STUB1 STYXL2 SUPT4H1 SYCE1L TAF10 TAX1BP3 TCN1 TEKT5 TFF1 TFF2 TFF3 TLX1 TMEM102 TMEM139 TMEM141 TMEM160 TMEM191B TMEM205 TMEM238 TMEM238L TMEM253 TMEM256 TMEM54 TMEM61 TMEM82 TMIGD1 TMSB4Y TOMM5 TPGS1 TPSG1 TRAPPC5 TRIM7 TRIM72 TSFM TSTD1 TTC4 TUBAL3 TUBB3 TXNDC5 U2AF1L4 UCHL3 UCN UGT2B15 UGT2B17 UQCC3 UQCR10 UQCRHL UQCRQ URAD UTY VSIG2 WDR97 ZG16 ZIC2 ZIC5 ZNF497 ZNF511 ZNF771
